Paper: PMC10581048
Gene lists read by software from the paper's tables and supplementary files (Rummagene). Names were converted to human gene symbols, whatever the organism studied; row order is not kept.

Column: spectrum.05147-22-s0001.docx-0-No_1
Caption: mM of the compound library of FDA-approved drugs (Topscience, TargetMol No. L4500, Shanghai, China) (**Table S1**)  spectrum.05147-22-s0001.docxInformation of compound library with 66 drugs  Click here for additional data file
Genes (19): ACKR2, ARHGEF15, ATP5PF, BAG6, C6orf47, CENPX, CLIC1, F10, F11, F2, F3, F5, F7, F8, F9, GPANK1, MAB21L3, MSH5, UBA7
